Source: Rummagene, which extracts columns of genes from supplementary tables. Genes are given as human symbols even where the study used another organism, and not in the table's order.

Genes (1370): A4GALT, ABCA1, ABCC1, ABCE1, ABHD4, ABRACL, ACBD3, ACO1, ACO2, ACOX1, ACP2, ACSBG2, ACSL1, ACTB, ACTN1, ACTR2, ACTR3, ADA, ADAM19, ADAMTS3, ADAP2, ADARB1, ADCY9, ADD3, ADGRA1, ADGRG6, ADIPOR1, AGO2, AGTPBP1, AICDA, ALAS1, ALCAM, ALDOC, ALS2CL, AMD1, ANK3, ANKH, ANKRD44, ANKRD6, ANKRD61, ANP32E, ANXA1, ANXA11, ANXA2, ANXA4, ANXA5, ANXA6, AP1S2, AP2B1, AP2M1, APBB1IP, APLP2, ARCN1, ARF6, ARFGAP3, ARFIP1, ARHGAP15, ARHGAP18, ARHGAP21, ARHGAP26, ARHGAP31, ARHGAP45, ARHGAP6, ARHGDIA, ARHGDIB, ARHGEF3, ARHGEF9, ARID5B, ARL4C, ARL6IP1, ARPC1B, ARPC3, ARPC4, ARPC5, ARRDC3, ASAH1, ASAP1, ASNS, ASS1, ATF4, ATG5, ATP1A1, ATP1B3, ATP2A3, ATP2B4, ATP5MC3, ATP5MF, ATP5MG, ATP5MJ, ATP6AP1, ATP6V0A1, ATP6V0B, ATP6V0C, ATP6V0D1, ATP6V0E1, ATP6V1A, ATP6V1B2, ATP6V1D, ATP6V1E1, ATP6V1H, ATP8A1, ATP8A2, ATP8B4, ATP9A, ATP9B, AUTS2, B2M, B3GNT5, B4GALT1, B4GALT6, BACH2, BAG5, BAHD1, BAIAP2L1, BAMBI, BASP1, BATF3, BBS7, BCL11A, BCL11B, BCL2, BCL2L1, BCL2L10, BDKRB2, BEND5, BEND7, BHLHE40, BHLHE41, BIRC2, BLOC1S1, BLOC1S6, BMAL1, BNC2, BPGM, BRSK1, BST1, BTG2, BTK, BZW1, BZW2, C1QB, C1QC, C1R, C5AR1, C9orf85, CA2, CAB39, CACNA2D1, CALCA, CALCRL, CAMK2D, CAP1, CAPN11, CAPN2, CAPN3, CAPRIN1, CAPZA2, CARD10, CARHSP1, CARMIL1, CASK, CAST, CBFA2T2, CBFA2T3, CBLB, CCDC12, CCL20, CCL4, CCND1, CCND3, CCNY, CCNYL1, CCR2, CCSER2, CD1C, CD226, CD247, CD28, CD2AP, CD36, CD3D, CD3E, CD4, CD40LG, CD47, CD48, CD74, CD81, CD82, CD99, CDC20, CDC42EP3, CDC42SE2, CDCA2, CDH17, CDKN1B, CDKN2A, CEBPA, CEBPB, CH25H, CHD7, CHM, CHMP4B, CHST13, CHST6, CHURC1, CISD2, CISH, CITED4, CKB, CLCN3, CLDND1, CLIC2, CLTC, CLU, CMIP, CMKLR1, CMTM3, CMTM7, CNDP2, CNOT1, CNOT11, CNOT6L, CNOT9, CNRIP1, CNTN1, COA7, COG5, COLEC12, COMT, COPS3, COQ10B, COTL1, COX17, COX19, COX20, COX6C, COX7A2, CPAMD8, CPE, CPM, CPNE4, CPNE8, CPT1A, CREB3L2, CREB5, CREM, CRYL1, CSDE1, CSF1R, CSF2RA, CSF3R, CSNK1D, CSNK1E, CSRP2, CST7, CSTB, CTBP1, CTSA, CTSB, CTSC, CTSH, CTSS, CTSV, CTTNBP2, CUL4B, CX3CR1, CYB561A3, CYB5A, CYBA, CYBB, CYFIP1, CYFIP2, CYP51A1, CYRIB, CYSLTR2, CYSTM1, CYTH4, DAB1, DACH1, DAPP1, DAW1, DBI, DDOST, DEK, DENND4A, DERL1, DERL3, DGKZ, DHODH, DIP2C, DIRAS2, DISP3, DKK3, DLG3, DNAJB11, DNAJB14, DNAJB5, DNAJC19, DNAJC3, DNAJC5, DNLZ, DOCK4, DOHH, DOK6, DPF3, DPH6, DPP4, DPY19L1, DPYD, DPYSL2, DPYSL3, DRAM1, DSE, DSTN, DTNA, DTX4, DUSP1, DUSP12, DUSP7, DYRK2, E2F3, EDEM1, EEF1A1, EEF1B2, EEF2, EEIG1, EFHD1, EFL1, EFNA5, EGLN1, EGLN3, EHD4, EI24, EIF1AX, EIF2AK1, EIF2B3, EIF2S3, EIF3K, EIF5A2, EIF5B, ELF1, ELL, ELL2, ELOVL5, EMB, EML4, EML6, EMP1, ENPP2, ENTPD1, EPAS1, EPB41L3, EPHA5, EPHA7, EPHB6, ERAP1, ERC1, ERC2, ERCC8, ERG, ERN1, ERP29, ESRRG, ETFA, ETS1, ETS2, ETV5, ETV6, EVI2A, EVL, EXOC2, EXTL3, EZR, F10, F2RL1, FADS2, FAM107B, FAM110B, FAM13A, FAM171A1, FAM20B, FAM32A, FAM53A, FANCL, FAP, FARP1, FBXW7, FCER1G, FEM1B, FGF14, FGFR1, FGL2, FGR, FHIT, FHL1, FHOD1, FKBP5, FLNB, FLOT2, FMR1, FN1, FNBP1, FNIP1, FOS, FOSL2, FOXK2, FOXO1, FOXP1, FRMD1, FRYL, FTH1, FUCA1, FUS, FXYD6, FYB1, FYN, FYTTD1, GAB2, GADD45G, GALK2, GALNT18, GALNT6, GAPVD1, GAREM1, GATA2, GATA3, GATD3, GCDH, GCLM, GCNT4, GDI1, GFI1, GFPT2, GFRA1, GGPS1, GHR, GINM1, GLB1, GLCCI1, GLRX, GLT1D1, GLTP, GLUL, GNAI1, GNAL, GNAZ, GNLY, GNS, GOT2, GPC1, GPM6B, GPR158, GPR160, GPR171, GPR34, GPR55, GPR65, GPR82, GPRC5B, GPX1, GRAMD1B, GRAMD1C, GRAP2, GRK5, GRM5, GSK3A, GSN, GSTA3, GTF2F2, GUSB, GYPC, GZF1, H2AZ1, H3-5, HACE1, HADH, HBEGF, HCLS1, HDC, HDGF, HDLBP, HERC3, HES1, HEXA, HEXB, HEY2, HHEX, HIBADH, HIC1, HIF1A, HIGD2A, HIPK2, HIPK3, HMBOX1, HMCES, HMGCL, HMGCS1, HMGN5, HMOX1, HNRNPD, HNRNPLL, HORMAD2, HOXA6, HOXA7, HPSE, HRAS, HS3ST1, HS6ST1, HSBP1, HSPA13, HSPA5, HSPA8, HTR7, HYPK, ICOS, ID2, ID3, IER3IP1, IFI27L2, IFITM5, IFNAR1, IFNGR1, IFNGR2, IFRD1, IFT27, IGF1R, IGF2BP3, IGSF1, IGSF6, IKZF1, IKZF2, IKZF3, IL10RA, IL10RB, IL13RA2, IL18, IL1B, IL1RAP, IL2RA, IL2RB, IL6R, IL7R, ING5, INHBA, INPP4A, INPP4B, INPP5K, INSIG2, INTS13, IPCEF1, IPPK, IQGAP3, IQSEC1, IRAK2, IRF4, IRF5, ITGA1, ITGA4, ITGA6, ITGA9, ITGAV, ITGB1, ITGB5, ITM2A, ITM2C, ITPR1, ITPR2, IVNS1ABP, JAG1, JARID2, KBTBD8, KCNJ2, KCNK7, KCNMA1, KCNQ5, KHDRBS1, KIAA0930, KIAA1671, KIF18A, KIF21A, KIF2A, KIF5C, KIFBP, KIT, KLF12, KLF2, KLF6, KLHL36, KLHL7, KLHL9, LAMP1, LAMP2, LBH, LCLAT1, LDB2, LDHB, LEF1, LFNG, LGALS2, LGALS8, LHFPL1, LHFPL2, LIMD1, LITAF, LLPH, LMNB1, LMNB2, LMO2, LONRF2, LPAR4, LPAR6, LPCAT2, LPCAT3, LPGAT1, LPIN2, LPP, LRCH2, LRP5, LRRC1, LRRC59, LRRC8A, LRRK1, LRRK2, LSM12, LSM6, LTA4H, LUZP2, LY6E, LY86, LY96, LYN, LYZ, LZTFL1, MACO1, MACROH2A1, MAF, MAFA, MAFB, MAFF, MANF, MAOA, MAP3K14, MAP3K20, MAP3K5, MAPK14, MAPK4, MAPKAPK2, MARCHF1, MARCHF8, MARCKS, MARCKSL1, MARCO, MATR3, MBOAT2, MBP, MCF2L, MCL1, MCTS1, MDFIC, MDH2, ME1, MED27, MED31, MEF2D, MERTK, METRNL, MGAT3, MGLL, MGST1, MIB2, MICAL1, MICALL1, MICOS13, MITF, MIXL1, MLLT10, MME, MMP15, MMP9, MND1, MOB2, MPL, MPP1, MPP7, MPPED1, MRAS, MRPL2, MRPL24, MRPL28, MRPL41, MRPL51, MRPL57, MRPS11, MRPS14, MRPS18A, MRPS18C, MRPS21, MRPS6, MS4A4A, MSMO1, MSN, MTR, MXD4, MXI1, MYB, MYC, MYCN, MYCT1, MYH9, MYO1C, MYO5A, MYZAP, N4BP2L1, NAAA, NAB1, NADK, NAP1L1, NAPEPLD, NARF, NARS2, NCALD, NCK1, NCOA4, NCOA7, NDST2, NDUFA5, NDUFAF8, NDUFB2, NDUFB4, NDUFC2, NDUFS3, NDUFS5, NECAP2, NEGR1, NEIL1, NEK6, NEURL1, NFATC1, NFATC3, NFE2L2, NFIL3, NFKBIZ, NHSL2, NIBAN1, NINJ1, NIPSNAP3A, NKD1, NLRP3, NME2, NMRK2, NOL10, NOP56, NOTCH1, NOX4, NPAS3, NPC2, NPEPL1, NPL, NPTN, NR3C2, NRBF2, NRCAM, NRIP1, NRK, NRP2, NRXN3, NSA2, NSMCE2, NUDT16L1, NUMB, NUP107, NUP50, NUS1, OAT, OAZ1, OGDH, ORAI1, OSBPL8, OSTM1, P2RX1, P2RY1, P2RY6, P2RY8, P4HB, PABPC1, PACSIN2, PACSIN3, PAK1, PAK2, PANX2, PARD3, PARP1, PARVB, PBX3, PCDH10, PCDHGC3, PCIF1, PCLO, PCMT1, PCMTD1, PDCD4, PDCD6IP, PDE3B, PDE4D, PDE7A, PDGFB, PDIA4, PDXK, PELI3, PEPD, PFDN4, PFKFB3, PGAM5, PGM2, PGP, PGRMC2, PHACTR3, PHACTR4, PHAX, PHC3, PHF21A, PI4K2B, PID1, PIGBOS1, PIK3AP1, PIK3R1, PIK3R5, PIM3, PIN4, PIP4K2A, PKIB, PKIG, PKN2, PKNOX1, PLA2G4A, PLA2R1, PLAGL1, PLAU, PLCB1, PLCXD1, PLEK, PLEKHB2, PLEKHF2, PLEKHO1, PLEKHO2, PLIN2, PLK2, PLK3, PLS3, PLSCR1, PLTP, PLVAP, PLXNA1, PLXND1, PM20D1, PMAIP1, PMEPA1, PMP22, PNRC1, POLR2E, PPARD, PPARG, PPDPF, PPIF, PPIL3, PPP1CC, PPP1R16B, PPP1R21, PPP1R27, PPP2R2C, PPP2R5A, PPP2R5C, PPP2R5E, PRDM1, PRDX1, PRDX6, PRELID3B, PRIMA1, PRKCH, PRKCI, PRKD1, PRKD3, PRKDC, PRNP, PRPF39, PRPS2, PRR5, PSAP, PSEN2, PSIP1, PSMA2, PSMA4, PSMA7, PSMB5, PSMD7, PSMG4, PSPC1, PTAFR, PTGER3, PTH2R, PTP4A2, PTPN21, PTPN6, PTPRA, PTPRC, PTPRE, PTPRJ, PTPRO, PUM1, PUM2, PVALB, PXN, PXYLP1, PYGL, QKI, QTMAN, RAB1B, RAB32, RAB3IL1, RAB4A, RAB5C, RAB7A, RAB9B, RABGAP1L, RABGGTB, RAC1, RAC2, RACK1, RAD18, RAD50, RALB, RALBP1, RAP1GDS1, RARRES1, RASA3, RASGEF1A, RASGEF1B, RASSF2, RASSF3, RBM25, RBX1, RDM1, RECQL5, RELL1, REPS1, REPS2, RFFL, RFTN1, RFTN2, RGL1, RGS10, RGS3, RGS6, RHOB, RHOBTB3, RHOF, RHOH, RHOQ, RIC8B, RIPK2, RIPOR2, RNASET2, RNF144A, RNF144B, RNF150, RNF152, RNF166, RNF213, RNF220, RNH1, ROCK2, ROMO1, RORA, RORC, RP2, RPA2, RPL10A, RPL11, RPL12, RPL13, RPL15, RPL17, RPL18A, RPL19, RPL21, RPL22, RPL23, RPL23A, RPL24, RPL26L1, RPL27, RPL27A, RPL29, RPL3, RPL30, RPL31, RPL32, RPL34, RPL35, RPL35A, RPL36, RPL37, RPL37A, RPL38, RPL39L, RPL4, RPL5, RPL6, RPL7, RPL7A, RPL8, RPL9, RPLP0, RPLP1, RPLP2, RPS10, RPS11, RPS12, RPS13, RPS14, RPS15, RPS15A, RPS16, RPS17, RPS2, RPS20, RPS21, RPS24, RPS27, RPS27A, RPS27L, RPS28, RPS29, RPS3, RPS3A, RPS4Y1, RPS6KA2, RPS6KA3, RPS6KA5, RPS8, RPSA2, RRBP1, RREB1, RSAD2, RSPO1, RUFY1, RUFY3, RUNX1, RUNX2, RUNX3, RXRA, S100A10, S100A12, S100A6, S1PR3, SALL1, SALL4, SAMSN1, SARAF, SAT1, SATB1, SBF2, SCAI, SCARB2, SCCPDH, SCD, SCD5, SCIN, SCPEP1, SDCBP, SDHD, SDK1, SEC61B, SEC62, SELENOF, SEMA3C, SEMA4D, SEPTIN14, SEPTIN5, SEPTIN6, SEPTIN7, SERP1, SERPINB6, SF3A2, SFRP2, SGK1, SGMS2, SGPL1, SH3BGRL3, SH3BP5, SHISA5, SIKE1, SINHCAF, SIPA1L1, SIPA1L2, SIRPA, SKI, SLAMF8, SLC10A7, SLC12A2, SLC12A4, SLC16A3, SLC17A5, SLC22A23, SLC23A2, SLC25A6, SLC30A1, SLC30A4, SLC35A1, SLC35B2, SLC35F1, SLC35F3, SLC37A4, SLC38A1, SLC40A1, SLC44A1, SLC45A4, SLC5A1, SLC66A1, SLC6A6, SLC7A11, SLC7A5, SLC8A1, SLCO4A1, SLCO4C1, SLMAP, SMAD1, SMAD2, SMAD3, SMAP2, SMC4, SMDT1, SMIM5, SNAP23, SNAP91, SNRK, SNRPD1, SNRPD3, SNTB1, SNX18, SNX2, SNX22, SNX24, SNX27, SNX3, SNX30, SORL1, SOX5, SPATS2L, SPEN, SPG7, SPHK1, SPHKAP, SPI1, SPINT1, SPNS3, SPRED1, SPSB2, SPTAN1, SPTBN1, SPTY2D1, SQOR, SQSTM1, SRGAP1, SRGAP3, SRI, SRPRA, SRSF6, SS18, SSBP2, SSBP3, SSR2, SSTR4, SSU72, ST3GAL1, ST3GAL2, ST3GAL6, ST6GAL1, ST6GAL2, ST6GALNAC3, ST7, ST8SIA1, ST8SIA4, STAP1, STARD4, STAT1, STAT3, STAT4, STK4, STK40, STOM, STOX2, STRBP, STT3A, STT3B, STXBP5, STXBP6, SUCLG1, SUPT3H, SURF1, SURF4, SUSD6, SVBP, SWAP70, SYCP3, SYF2, SYK, SYNGR3, SYT1, SYT14, SYTL1, TAF5L, TAGAP, TAL1, TAOK1, TARP, TASL, TAX1BP1, TBC1D1, TBC1D4, TBL1X, TCF7, TCF7L2, TCIRG1, TEC, TENM3, TENT5C, TESC, TF, TFEC, TFIP11, TFRC, TGFB2, TGFBI, TGFBR2, TGFBR3, THBS2, THYN1, TIAM2, TIMM13, TIMP2, TIMP3, TIRAP, TKTL1, TLE3, TLR4, TLR7, TM2D2, TM6SF1, TMC7, TMCC3, TMED8, TMEM106B, TMEM123, TMEM125, TMEM131, TMEM161B, TMEM183A, TMEM229B, TMEM255A, TMEM258, TMEM39A, TMEM53, TMEM59, TMOD3, TMSB15B, TMSB4X, TMTC2, TMTC4, TNFRSF19, TNFRSF1A, TNFRSF21, TNFRSF9, TNFSF11, TNPO1, TOMM20, TOMM7, TOX, TPD52, TPST1, TPT1, TRABD, TRAF3IP2, TRAF7, TRIB1, TRPM3, TSC22D1, TSC22D4, TSHZ1, TSHZ2, TSNARE1, TSPAN3, TSPAN8, TTC13, TTC27, TTC7A, TTC7B, TUBB2B, TWF2, TWIST2, TXNDC11, TXNRD1, UBA52, UBAC2, UBAP2L, UBASH3A, UBASH3B, UBB, UBL3, UCHL3, UCK1, UHMK1, UMAD1, UPRT, UQCR10, UQCRHL, URM1, USP47, USP49, UST, UTP25, UXS1, VAMP2, VAMP7, VAV2, VAV3, VDAC1, VEGFC, VEZT, VIPR1, WASL, WDFY2, WDR3, WDR48, WTAP, WWOX, XBP1, YAF2, YBX1, YIPF5, YTHDC1, YWHAB, YWHAG, YWHAH, YWHAQ, ZAP70, ZBTB1, ZBTB11, ZBTB18, ZBTB20, ZBTB32, ZC3H12A, ZC3H12D, ZC3H15, ZDHHC8, ZEB2, ZFP36L2, ZFP64, ZFPM2, ZFYVE9, ZMYND11, ZNF365, ZNF462, ZNF518A, ZNF521, ZNF593, ZNF608, ZNF704, ZNF706
Column: 41598_2025_95721_MOESM2_ESM.xlsx-Suppl_Table_9-Unnamed_7

Genes (422): ABCC4, ACTB, ADAM33, ADAMTS19, ADAMTS3, AKR1B10, ALDH1A3, ALDOB, ANKRD44, APLNR, AQP1, ARF1, ARF6, ARHGAP25, ARHGAP6, ARHGDIA, ARPC3, ARPC4, ARPP19, ATP2B2, ATP5F1D, ATP5F1E, ATP5MC3, ATP5MF, ATP5MG, ATP5MJ, ATP5MK, ATP6V0C, ATP6V1G1, B2M, BAG5, BASP1, BGN, BHLHE40, BICC1, BMAL1, BMP5, BRCA1, C1R, CA2, CA4, CACNB2, CALD1, CALM1, CAP1, CAPZA1, CAVIN3, CCDC85A, CCNI, CD59, CD99, CDH11, CDH12, CDH13, CDH4, CDK1, CDS2, CEBPB, CELF2, CENPC, CENPF, CHCHD2, CHMP4B, CHURC1, CIAO3, CKAP2, CLDN3, CMKLR1, CMTM6, CNN3, COL12A1, COL1A2, COL2A1, COL3A1, COL5A1, COL6A1, COL6A2, COL6A3, COLEC12, COPE, COTL1, COX14, COX17, COX4I1, COX6C, COX7C, COXFA4, CPM, CPNE2, CSRP2, CSTB, CTSD, CTTNBP2, CXCL12, CXCL14, CXCR4, CYGB, DACH2, DCN, DENND2B, DENR, DKK3, DMD, DSTN, EEF1A1, EEF1B2, EFNB1, EGFR, EGLN1, EGR1, EHD3, EIF1, EIF2S3, ENO1, EPHA3, ERO1A, FABP5, FAM107B, FAM43A, FBLN1, FBLN5, FGFR3, FKBP1A, FN1, FNDC5, FOXP2, FUS, G2E3, GADD45A, GAPDH, GATA5, GATA6, GHR, GJA4, GJA5, GJA8, GLI2, GNAI2, GNG10, GNG2, GNG5, GNPDA1, GPR21, GPRC5B, GRIP2, H2AJ, H3-5, HAS2, HHEX, HHIP, HMGB2, HMOX1, HOXB8, HSBP1, HSPB1, IGF1R, IL1R1, IL33R, INCENP, IQSEC1, IRF7, ITGB2, ITM2A, ITM2B, ITPKA, JAM2, JAZF1, JUND, KCNJ2, KCNJ8, KCNMA1, KIF11, KIF4B, KPNA2, KRT7, LAMTOR5, LDHB, LHFPL2, LIFR, LMO2, LOXL2, LPL, LRRC17, LRRC59, LUM, LYVE1, MAB21L2, MAF, MAFB, MAP2K3, MARCKSL1, MCAT, MCF2L2, MCL1, MDH2, ME1, MET, MGP, MID1, MMD, MMP2, MPP1, MRC1, MRPL17, MRPS21, MYH10, MYL12A, MYL9, MYLK, MYO1A, NBL1, NCALD, NCAM1, NDC80, NDUFA1, NDUFB2, NDUFS5, NES, NET1, NFIL3, NFKBIA, NHERF2, NIBAN1, NME2, NMRK2, NPC2, NPM1, NR2F2, NRXN1, NTMT1, NUF2, NUSAP1, OAZ2, OGN, OSGIN1, PAK3, PALM, PALMD, PARD6B, PCBD2, PCDH1, PCDH9, PCNA, PDE1A, PDE4D, PDGFRA, PDK4, PFDN5, PFN2, PID1, PLAU, PLOD1, PLVAP, PMAIP1, PNRC1, PODXL, POSTN, PPIA, PPIB, PRCP, PRDM16, PRDX1, PRELID1, PRKCA, PRNP, PTPRS, RAB11B, RAB1B, RACK1, RARRES1, RASGEF1A, RGS3, RHOA, RNF149, ROBO1, ROMO1, RORA, RPL10A, RPL11, RPL12, RPL13, RPL15, RPL17, RPL18A, RPL19, RPL21, RPL22, RPL22L1, RPL23, RPL23A, RPL24, RPL26L1, RPL27, RPL27A, RPL29, RPL3, RPL30, RPL31, RPL32, RPL34, RPL35, RPL35A, RPL36, RPL37A, RPL38, RPL39L, RPL4, RPL5, RPL6, RPL7, RPL7A, RPL8, RPL9, RPLP2, RPS10, RPS11, RPS12, RPS13, RPS14, RPS15, RPS15A, RPS16, RPS17, RPS2, RPS20, RPS21, RPS24, RPS27A, RPS28, RPS29, RPS3, RPS3A, RPS4Y1, RPS8, RPSA2, RRM2, RUNX2, S100A6, SDC2, SEC61B, SELENOW, SEMA3C, SEMA5A, SEPTIN11, SERPINE2, SESTD1, SGK3, SGMS2, SH3BGRL3, SH3BP5, SLC16A3, SLC16A9, SLC35F3, SLC37A4, SLC45A4, SLCO2A1, SMAD7, SMC2, SMC4, SMS, SNAI1, SNRPD1, SNX17, SORCS2, SOX17, SOX18, SPINT1, SPON1, SPRY1, SPRY3, SPTBN1, SQSTM1, SRI, SSR3, STK25, TBX2, TCF21, TEK, TENM3, TENM4, TES, TESC, TFPI2, TGFBI, TGFBR2, TGFBR3, THBS1, TIMM13, TIPE1, TK1, TMED10, TMED7, TMPO, TMSB4X, TNFRSF11B, TNFRSF1B, TNIP2, TOMM6, TPD52L2, TPI1, TPT1, TPX2, TRIB2, TSHZ2, TSPAN8, TTK, UBE2U, UBTD1, UCK2, UNC5B, UNC5C, VAMP2, VCAN, VIM, WIF1, WNT4, WNT5A, YBX1, ZEB2, ZFP36L1, ZFP36L2, ZNF521
Column: 41598_2025_95721_MOESM2_ESM.xlsx-Suppl_Table_10-Unnamed_7

Genes (537): ABCB1, ABCC1, ABLIM1, ACAT2, ACTA2, ACTB, ACTG2, ACTN1, ACTR1A, ACTR3, ADAMTS10, ADAMTS19, ADAMTS3, ADCY8, ADD3, AKR1B1, AKR1B10, AKR1D1, ALCAM, ALDH1A3, ALDH4A1, ALDOC, ANGPT1, ANGPT2, ANXA1, ANXA6, AP2B1, AQP4, ARHGAP6, ARHGEF9, ARL15, ARL4A, ARL6IP5, ARPC1A, ARPC1B, ATF3, ATF4, ATP1B1, ATP2B2, ATP5MJ, ATP6AP1, ATP6AP2, ATP6V1G1, ATP8B4, B2M, BASP1, BCL2L10, BDNF, BGN, BHLHE40, BICC1, BMP4, BMP5, BMPR2, BRD7, BSG, BZW1, C11orf96, C1R, CA2, CA4, CA8, CACNA2D1, CACNB2, CALD1, CALM2, CAMK2D, CANX, CAPZA1, CAVIN3, CBFB, CCDC50, CCN1, CCNI, CCT4, CD151, CD81, CD9, CD99, CDC14B, CDC42, CDH11, CDH18, CDH7, CDK2AP1, CDV3, CEBPB, CFL2, CKB, CLU, CMIP, CNN3, CNP, CNTFR, COL18A1, COL1A2, COL3A1, COL4A1, COL5A1, COL6A1, COL6A2, COL6A3, COLEC12, COPG1, CORO1C, COTL1, CPM, CPNE2, CREB3L2, CREM, CRYAB, CSGALNACT1, CSRP1, CTNNB1, CTSA, CTSC, CTSD, CTSK, CTTNBP2, CXCL14, CXXC5, CYCS, CYGB, CYP26B1, DACH1, DACH2, DARS1, DBI, DCN, DENR, DHRSX, DKK3, DLC1, DPEP2, DPYSL2, DSE, DUSP7, DYNC1I1, DYNC1I2, EDNRA, EDNRB, EEF1A1, EEIG1, EFEMP1, EGFR, EHD4, EIF1, ELL, ENAH, ENO1, EPAS1, EPHA3, ERC1, EREG, ERG, EZR, F3, FABP5, FABP7, FABP9, FADS2, FAM32A, FAM43A, FARS2, FBLN1, FBLN5, FGF14, FGFR2, FGFR3, FHL2, FHL5, FILIP1, FKBP1A, FLNB, FLT1, FN1, FOS, FOXG1, FSCN1, FST, FSTL1, FSTL3, FTH1, FYTTD1, G6PC2, GADD45A, GAPDH, GDI1, GJA1, GLI2, GLP2R, GNAL, GNG2, GNG5, GPX3, GRM5, GSTA2, GYPC, HAND2, HAPLN1, HEY2, HGF, HHIP, HIC1, HIGD2A, HIPK2, HNRNPAB, HNRNPDL, HOXA5, HOXA6, HOXB6, HRAS, HSBP1, HSD3B1, ID2, ID3, ID4, IER3IP1, IFITM5, IFRD1, IGF2, IGFBP5, IL1RAP, IQGAP2, IRF1, ITGA1, ITGA6, ITGA9, ITGB1, ITGB3, JAG1, JAGN1, JAZF1, JPT1, JUND, KCND2, KCNJ5, KCNJ8, KCNMA1, KGD4, KIT, KLF13, KLF6, LAMP2, LDB2, LDHA, LDLRAD4, LGALS3, LLPH, LMO4, LOX, LOXL2, LRRC17, LRRC75B, LUM, LY6E, LY75, M6PR, MAB21L2, MAF, MAFF, MARCKSL1, MDH1, MDH2, MDK, ME1, MEF2C, MEGF10, MGP, MICOS10, MID1IP1, MINPP1, MMADHC, MMP10, MMP13, MMP2, MOXD1, MPC1L, MPC2, MPP1, MRPL36, MSN, MTMR2, MTPN, MYCN, MYH11, MYH9, MYL9, MYLK, NAP1L1, NAV3, NBL1, NDE1, NDEL1, NEDD8, NES, NET1, NEURL1, NFATC1, NFIA, NFIB, NFKBIA, NFKBIZ, NGFR, NHERF2, NIBAN1, NKX2-3, NME2, NOD1, NPC2, NR2F1, NR4A2, NREP, NRG1, NRXN1, NRXN3, NTNG1, NUDT16L1, OAZ1, OGN, OSER1, P4HB, PARVB, PAX7, PCDH11X, PCDH9, PDE1A, PDE4D, PDGFD, PDGFRA, PDK4, PDLIM5, PFN2, PGAM1, PGK2, PHACTR3, PHF14, PHLDA2, PID1, PIM3, PKLR, PLA2G4A, PLAT, PLAU, PLEKHO2, PLIN4, PLK2, PLOD1, PLPP1, PLSCR1, PLTP, PMP22, PNRC1, POLR3K, PPDPF, PPFIBP1, PPIB, PPP2R2C, PRDM1, PRDX1, PRICKLE1, PRNP, PRXL2A, PSIP1, PSMA2, PSMA4, PSMA7, PSMC3, PTCH1, PTGS2, PTH2R, PTP4A2, PTPRA, PTPRG, PTS, PTX3, RAB2A, RAB7A, RAC1, RAP2C, RASD1, RASL10B, RBM3, RBPMS2, RCAN1, RDH10, RET, RFFL, RGS2, RGS5, RHOA, RHOQ, RNF11, RNF144A, ROMO1, RPL12, RPL15, RPL22L1, RPL34, RPL35A, RPL36, RPL37A, RPL38, RPL39L, RPL5, RPL6, RPL7A, RPLP1, RPS15A, RPS16, RPS2, RPS21, RPS27, RPS29, RPS3A, RPS6KA2, RPSA2, RSPO3, RWDD1, RXRG, S100A10, S100A6, SALL1, SCD, SCG3, SDC2, SDCBP, SDHAF2, SDK2, SEC61B, SEMA3A, SEMA3D, SEMA5A, SEPTIN11, SEPTIN7, SERF2, SERINC3, SERP1, SERPINE2, SERPINH1, SHISA5, SKP1, SLC25A3, SLC25A5, SLC26A5, SLC37A4, SLC6A6, SLC6A8, SMAD3, SMDT1, SNAP29, SNX1, SNX17, SORBS2, SOX8, SP3, SPON1, SPP1, SPRY1, SPRY3, SPSB1, SPSB2, SPTBN1, SSBP2, STMN2, STOM, TBC1D4, TBC1D9, TBCA, TBX2, TCF21, TENT5C, TES, TFAP2A, TFAP2C, TGFB1, TGFB2, TGFBI, TGIF1, TGM2, THBS2, THOC7, TIMM13, TIMP3, TIPE3, TLNRD1, TMED10, TMEM178B, TMEM200B, TMEM26, TMEM263, TMEM47, TMSB15B, TMSB4X, TNFAIP6, TNFRSF11B, TNFSF10, TOB1, TOMM6, TOMM7, TOX, TPI1, TPM1, TRIB1, TRIB2, TRPC6, TSHZ2, TUBA1A, TUBB2B, TWF1, TWSG1, TXN, TXNDC5, TXNL1, UBE2H, UCHL1, UCHL3, UCK2, UNC5C, UQCR10, UQCR11, VDAC2, VEGFA, VIM, VSNL1, WASF3, WIF1, WIPI1, WLS, WNT2B, WNT5A, WNT9A, WWOX, ZBTB32, ZFP36L1, ZHX2, ZMYND11
Column: 41598_2025_95721_MOESM2_ESM.xlsx-Suppl_Table_11-Unnamed_7

Genes (1424): A4GALT, AAMDC, AARS1, ABCA1, ABCC1, ABCC4, ABHD2, ABHD3, ACAA1, ACAD9, ACAT2, ACBD5, ACE2, ACKR3, ACO1, ACOT12, ACOT9, ACOX1, ACP3, ACSL1, ACSL5, ACTC1, ADAM20, ADAM33, ADAMTS1, ADAMTS10, ADAMTS15, ADAMTS17, ADAMTS19, ADAMTS3, ADAMTS5, ADCY2, ADCY6, ADCY8, ADGRB3, ADGRG6, ADH6, ADK, ADRA2A, AFAP1, AGTR1, AGXT2, AHSA1, AIDA, AKR1B1, AKR1B10, AKR1D1, AKT3, AKTIP, ALCAM, ALDH1A1, ALDH1A3, ALDH2, ALKAL2, ALPL, ALS2CL, AMER2, AMFR, AMIGO2, AMPH, ANGPT1, ANGPT2, ANGPTL2, ANK3, ANKFN1, ANKH, ANKRD22, ANKRD29, ANKRD44, ANKRD50, ANKRD6, ANO3, ANO5, ANPEP, ANXA11, ANXA13, ANXA2, ANXA6, ANXA7, AP1S2, AP3M1, APBA2, APELA, API5, APOB, APP, AQP4, AR, ARF4, ARF6, ARG2, ARHGAP15, ARHGAP40, ARHGAP6, ARHGAP8, ARHGDIB, ARHGEF1, ARHGEF9, ARID5B, ARL4C, ARPC1B, ARVCF, ASAH1, ASAP1, ASNS, ATIC, ATP1B3, ATP2A2, ATP2A3, ATP2B2, ATP6AP2, ATP6V0B, ATP8A1, ATP8A2, ATP8B4, AVPR1A, AXL, B2M, B3GALT1, B3GAT2, B4GALT6, BACH2, BAG2, BAIAP2L1, BAIAP2L2, BARD1, BATF3, BBOX1, BCKDHB, BCL11B, BCL2L10, BCR, BDNF, BEAN1, BEND5, BFSP1, BHLHE23, BHLHE40, BICC1, BIN1, BLVRA, BMERB1, BMP4, BMP5, BRCA1, BRSK1, BTK, BZW2, C11orf96, C12orf75, C15orf61, C1QL1, C1QL3, C1R, C2orf69, C2orf76, C3orf70, CA8, CAB39, CACHD1, CACNA1D, CACNA2D2, CACNB2, CALB1, CALB2, CALCA, CALCRL, CALD1, CALM1, CALM2, CALML4, CAMK4, CAPN2, CAPSL, CARD11, CARHSP1, CARMIL1, CASD1, CAST, CASTOR2, CASZ1, CAVIN3, CBFB, CBLN1, CBLN2, CBX3, CCDC80, CCDC85A, CCK, CCN4, CCND1, CCND2, CCNG1, CCNY, CD151, CD24, CD2AP, CD38, CD3D, CD47, CD81, CD82, CD99, CDCA7L, CDH11, CDH13, CDH17, CDH18, CDH2, CDH20, CDH4, CDH8, CDHR5, CDK14, CDK2AP1, CDK6, CDKN1B, CDKN2B, CDO1, CDR2, CDV3, CDX1, CDX2, CEBPA, CEBPB, CELF2, CENPF, CFAP20, CFAP65, CFC1, CH25H, CHAC1, CHCHD2, CHGB, CHL1, CHMP1B, CHMP4B, CHN1, CHRM2, CHRNA3, CHRNA9, CHST1, CHST2, CHST7, CHURC1, CIAO2A, CIDEA, CIDEC, CISH, CITED2, CKB, CLDN1, CLDN10, CLIC3, CLTRN, CLVS2, CMTM3, CNIH1, CNN3, CNR1, CNRIP1, CNTFR, CNTN1, CNTN5, CNTNAP5, COL12A1, COL1A2, COL2A1, COL3A1, COL4A1, COL4A2, COL5A1, COL6A1, COL6A2, COL6A3, COL8A1, COLEC12, COPS3, COX4I1, COX7C, COXFA4, CPA2, CPA5, CPE, CPEB4, CPLX3, CPNE2, CPNE4, CPNE8, CPPED1, CPT1A, CPZ, CRACD, CRCP, CREG1, CRHR2, CRIM1, CRIP1, CRISP2, CRISPLD1, CRMP1, CRTAP, CRYBA2, CSDC2, CSF1, CSPG5, CSRNP3, CTBP1, CTDSPL, CTH, CTNNA2, CTNNA3, CTNNB1, CTSK, CTSS, CTTNBP2, CXCR4, CYBB, CYCS, CYFIP1, CYFIP2, CYGB, CYP26B1, CYP3A4, CYP3A5, CYP4F11, CYP4V2, CYP51A1, CYRIA, DAAM1, DAB1, DACH1, DACH2, DACT1, DAP, DBI, DCBLD2, DCLK1, DCN, DDC, DENND2B, DENND4A, DENND5B, DGAT2, DGKB, DKK3, DLC1, DLD, DMD, DNAJC12, DNMT3A, DOHH, DOK6, DPP4, DPYS, DPYSL3, DRAM1, DRD4, DSCAM, DSCAML1, DSE, DTNA, DTWD2, DUSP1, DUSP5, DYNLT1, DYRK2, EDF1, EDIL3, EDNRA, EDNRB, EEF1A2, EFCAB14, EFEMP1, EGFL6, EGLN3, EGR1, EIF1, EIF2AK3, EIF2S2, EIF4A2, ELAVL4, ELF1, ELL2, ELMO1, ELN, ELOVL2, ELOVL4, ELOVL6, EML1, EML4, ENC1, ENG, ENOX1, ENTPD1, ENTPD3, ENTREP2, ENY2, EP300, EPAS1, EPB41L3, EPCAM, EPHA7, EPHX1, ERBB4, ERC2, ERG, ESR1, ESYT3, ETNK1, ETS1, ETS2, ETV1, ETV5, EVC, EVC2, EVL, EXOC2, EXOC7, EYA2, F2, F3, FABP5, FADS2, FAH, FAM133B, FAM135B, FAM163B, FAM8A1, FAP, FARS2, FAS, FAT3, FBLN1, FBLN5, FBP1, FBXL4, FBXW7, FECH, FERMT2, FGB, FGF12, FGF13, FGF14, FGF16, FGF19, FGFR2, FGFRL1, FHL2, FHOD3, FIBIN, FILIP1, FKBP1A, FLNB, FLRT3, FLT4, FMN1, FMN2, FNBP1, FOXA1, FOXA2, FOXN2, FOXO1, FOXP1, FOXP2, FRMD3, FRMD5, FSCN1, FST, FSTL1, FSTL4, FTH1, FUBP3, FYN, G6PC2, GABBR2, GABRA1, GABRB2, GABRB3, GABRE, GABRG2, GADD45G, GADL1, GALR1, GART, GATA3, GATA4, GATA5, GATA6, GATAD1, GCG, GCH1, GCHFR, GDAP1, GFPT1, GFPT2, GFRA1, GHRH, GHRL, GHSR, GINM1, GIP, GJA1, GJD2, GK2, GLCCI1, GLI2, GLI3, GLRB, GLRX3, GLS2, GLUD2, GMDS, GMIP, GNAI1, GNAL, GNAS, GNG11, GNG12, GNG4, GNG5, GNLY, GOLPH3L, GOPC, GPAT3, GPC1, GPD2, GPM6A, GPM6B, GPR139, GPR146, GPR158, GPR37, GPR4, GPR6, GPR65, GPR78, GPX2, GPX3, GREM2, GRIA2, GRIA3, GRIK4, GRK5, GRPR, GRTP1, GSDME, GSG1L, GSTA2, GSTA3, GSTA4, GSTZ1, GYPC, GYS2, HADH, HADHA, HAPLN1, HAS2, HDAC9, HECW1, HGF, HHEX, HIC1, HIPK3, HIVEP2, HK1, HMGCLL1, HNMT, HOXA3, HOXA4, HOXA5, HOXA6, HOXB3, HOXB4, HPCAL1, HPGD, HPGDS, HPRT1, HSPA2, HSPB1, HTATIP2, HTR1B, HTR1E, HTR2A, HTR2B, HTR7, HYCC1, HYDIN, IAPP, ICA1, ID1, ID2, ID3, ID4, IFFO2, IFIH1, IFT25, IGF1R, IGF2, IGF2BP1, IGFBP1, IGFBP3, IGSF11, IHH, IL10RA, IL17RD, IL18, IL1RAP, IL6ST, IMMP1L, IMPG2, INAFM2, INCENP, INPP4B, INS, IPPK, IQGAP2, IRAK2, IRX1, IRX2, ISL1, ITGA1, ITGA9, ITGAV, ITGB6, ITPR1, ITPR2, JAK1, JAKMIP2, JAZF1, JPT1, JUP, KANK1, KAZALD1, KCNAB1, KCND2, KCND3, KCNG1, KCNIP1, KCNIP2, KCNIP4, KCNJ11, KCNJ6, KCNJ8, KCNK7, KCNMA1, KCNQ5, KCNT1, KCNT2, KCNV1, KERA, KHDRBS3, KIAA0930, KIAA1191, KIF5C, KITLG, KIZ, KLF13, KLF5, KLHL34, KLHL38, KLHL9, KREMEN1, KRT40, KRT7, KTN1, KY, KYAT3, LAMB1, LAMP3, LATS2, LCORL, LCP1, LDB2, LDHA, LDHB, LDLRAD4, LGALS2, LGI1, LGI2, LHFPL1, LIFR, LIN7C, LIN9, LINGO1, LLPH, LMCD1, LMO2, LMO3, LMO4, LMX1A, LMX1B, LOX, LOXL2, LPAR1, LPAR3, LPCAT2, LPGAT1, LRFN2, LRRC1, LRRC17, LRRC8D, LRRK2, LRRN1, LTBP1, LUZP2, LY75, LYPD1, LYPLA1, LYRM4, LYSMD2, MAB21L2, MACROH2A2, MAF, MAFB, MAN1C1, MANEAL, MAOA, MAP1LC3B, MAP2K5, MAP3K5, MAPK10, MAPK11, MAPK3, MAPKAPK2, MAPRE2, MARCHF1, MARCHF6, MARCKS, MASP1, MAT2A, MBOAT1, MBOAT2, MCF2L, MCF2L2, MCHR2, MCU, MDFIC, MDGA1, MDGA2, MDH2, MDK, ME1, MEF2A, MEIS1, MEIS2, MEOX1, MET, MFAP3L, MGAT4A, MGAT4C, MGLL, MGP, MGST1, MGST3, MIA3, MID1, MID1IP1, MLLT3, MLN, MLNR, MMD, MMD2, MMP13, MMP15, MMP2, MND1, MNX1, MPC2, MPDZ, MPPED1, MRAS, MRPL33, MRPS6, MSANTD4, MSN, MSRB3, MST1R, MT4, MTM1, MTNR1B, MTPN, MTR, MTSS1, MYBPC1, MYH11, MYH15, MYH7B, MYL12A, MYL9, MYLK, MYO1A, MYO6, MYOM1, MYZAP, MZT1, N4BP2L1, NANOS1, NAV3, NBEA, NBL1, NCALD, NCAM1, NCEH1, NCOA7, NDE1, NDUFB3, NEBL, NECAB1, NECAB3, NECTIN1, NEDD4L, NEGR1, NEK1, NEK6, NELL2, NEURL1, NEUROD1, NEUROD2, NFASC, NFIA, NFIB, NFIC, NFIX, NFKBIZ, NGB, NHERF1, NHLH2, NICOL1, NINJ1, NKAIN2, NKD1, NKIRAS1, NKX2-2, NKX2-3, NKX6-2, NKX6-3, NLGN1, NMB, NMRAL1, NMS, NOC4L, NOTCH1, NOVA1, NOX4, NPAS2, NPAS3, NPL, NPY, NPY2R, NPY4R, NQO1, NR1H4, NR2F2, NR3C2, NR4A3, NR5A2, NRCAM, NRDC, NREP, NRG1, NRK, NRP1, NRSN1, NRXN1, NRXN3, NSG1, NSG2, NT5C2, NTRK3, NTS, NUCB2, NUCKS1, NUS1, NYAP2, OC90, OLFM1, OLFML2B, ONECUT1, OPCML, OPN5, OSGIN1, P2RY1, P4HA1, PACRG, PACSIN2, PALD1, PAQR7, PAX6, PBX3, PCDH1, PCDH10, PCDH11X, PCDH15, PCDH19, PCDH9, PCDHGC3, PCGF5, PCK1, PCLO, PCMT1, PDE1A, PDE3B, PDE7A, PDGFA, PDGFC, PDGFD, PDGFRA, PDGFRL, PDLIM5, PDLIM7, PDXDC1, PEBP1, PEDS1, PENK, PER3, PEX7, PFKP, PGBD5, PGGHG, PGR, PHACTR1, PHF14, PHLDA2, PI15, PID1, PIK3CG, PIN4, PITX2, PKIA, PKLR, PLA2G4A, PLA2R1, PLAU, PLCB1, PLEK2, PLEKHB1, PLEKHO1, PLEKHO2, PLLP, PLPP1, PLPP3, PLPPR4, PLS1, PLS3, PLSCR1, PLVAP, PLXNB3, PLXND1, PNPLA7, PODN, POFUT3, POMP, POPDC1, POR, PPARG, PPARGC1A, PPDPF, PPFIA2, PPIF, PPP1R14C, PPP1R2, PPP2R2B, PPP2R2C, PPY, PRAP1, PRCP, PRDM1, PRDM16, PRELP, PRICKLE1, PRIMA1, PRKAG2, PRKAR1B, PRKCA, PRKCB, PRLH, PRLR, PROM1, PRPS2, PRR16, PRR5, PRRX2, PRSS23, PSD2, PSMB2, PSMC2, PTCHD4, PTGER4, PTGS2, PTH2R, PTN, PTPDC1, PTPRG, PTPRR, PTPRZ1, PXYLP1, PYCR1, QDPR, QKI, QPCT, RAB11A, RAB2A, RAB3B, RAB3C, RAB4A, RAI2, RALGPS2, RALY, RALYL, RAP1A, RAPGEF4, RARRES2, RASA3, RASD1, RASEF, RASGEF1A, RASGEF1C, RASL10A, RASL10B, RASSF8, RBM3, RBM38, RBMS1, RBMS3, RBPMS2, RCN1, RCSD1, RDH10, RDX, REG4, RELL1, RELN, REPS2, RFC1, RFX3, RGL1, RGMA, RGS2, RGS3, RGS4, RGS5, RGS7, RGS8, RHOB, RHOBTB1, RHOC, RHOJ, RHOQ, RIC8B, RIMBP2, RIPK1, RIPK2, RIPK4, RIPPLY3, RNASEH2B, RNF144B, RNF152, RNF220, ROBO1, ROCK1, RORA, ROS1, RPL22L1, RPL4, RPRD1A, RPS27L, RPS6KA1, RPS6KA2, RRAGA, RRBP1, RSPH9, RTN1, RUNDC3B, RUNX1T1, RUNX2, S100A10, S100A11, S100A6, SACM1L, SALL1, SAMHD1, SAR1B, SAT1, SATB1, SATB2, SBK1, SCARB1, SCCPDH, SCG3, SCG5, SCIN, SCN2B, SCN3B, SCN5A, SCN9A, SCNN1A, SCP2, SCRT2, SCT, SCTR, SDC2, SDCBP, SDCBP2, SDK2, SEC13, SEC24A, SEC61B, SEMA3A, SEMA3C, SEMA3D, SEMA3F, SEMA5A, SEMA5B, SEMA6A, SEPTIN14, SERP1, SERPINB6, SERPINE2, SERPINH1, SERPINI1, SESN3, SFRP2, SGCD, SGMS2, SGPL1, SH3BGRL, SH3BP5, SH3GL2, SH3PXD2A, SH3TC1, SHH, SHISAL1, SIM1, SIPA1L2, SIRT1, SIRT5, SKP1, SLC10A7, SLC12A7, SLC15A1, SLC16A10, SLC16A3, SLC16A7, SLC16A9, SLC17A5, SLC18B1, SLC1A2, SLC22A15, SLC22A23, SLC24A2, SLC25A36, SLC26A5, SLC26A6, SLC2A11, SLC2A2, SLC30A4, SLC30A8, SLC34A2, SLC35F1, SLC38A1, SLC38A2, SLC38A4, SLC39A8, SLC39A9, SLC41A2, SLC41A3, SLC46A3, SLC4A10, SLC4A4, SLC4A7, SLC5A1, SLC5A12, SLC5A7, SLC5A8, SLC6A4, SLC7A14, SLC7A2, SLC7A5, SLC7A7, SLC8A1, SLC9A2, SLC9A4, SLCO1B1, SLCO4A1, SLIT1, SLIT2, SMAD3, SMAD7, SMDT1, SMIM20, SNAP25, SNAP91, SNX9, SOBP, SORBS2, SORCS2, SOX5, SOX6, SOX8, SOX9, SP5, SPARC, SPC25, SPINK2, SPINK5, SPINT1, SPNS2, SPNS3, SPON1, SPP2, SPR, SPRED2, SPSB2, SPTLC3, SQOR, SRGAP1, SRM, SRP68, SRP9, SSR1, SSTR1, SSTR2, SSTR3, SSTR5, ST3GAL1, ST3GAL5, ST6GALNAC1, ST6GALNAC2, ST6GALNAC3, ST6GALNAC5, ST8SIA1, ST8SIA2, ST8SIA4, ST8SIA6, STAC, STAMBPL1, STK38L, STMN1, STMN2, STMN3, STOM, STOX2, STXBP5, STXBP6, SULT1C3, SUPT3H, SV2C, SYN3, SYNGR3, SYNM, SYP, SYT1, SYT10, SYT13, SYT4, TAF1A, TAGAP, TAGLN3, TBC1D4, TBX2, TBX3, TCEA2, TCF21, TCF7L2, TDRP, TEAD1, TEAD4, TENM2, TENM3, TENM4, TENT5A, TENT5D, TESC, TFCP2L1, TFDP2, TFRC, TGFBI, TGFBR2, TH, THBS1, THBS2, TIMM17B, TIMP2, TIMP3, TINAG, TLL1, TLR5, TMC3, TMC7, TMCC3, TMED6, TMEM117, TMEM120B, TMEM121, TMEM131, TMEM132B, TMEM132C, TMEM200A, TMEM200B, TMEM26, TMEM47, TMEM65, TMEM86A, TMLHE, TMOD3, TMSB15B, TMSB4X, TMTC2, TMTC4, TMX4, TNC, TNFAIP8, TNFRSF21, TNS3, TOMM20, TOMM6, TOX, TOX3, TP53I11, TPH1, TPH2, TPST1, TRABD2B, TRAF3, TRIB2, TRIM2, TRIM25, TRPA1, TRPC6, TRPV2, TSHZ2, TSPAN1, TSPAN13, TSPAN6, TSPAN8, TSPAN9, TTLL12, TTR, TTYH3, TUBB, TUBB2B, TWF1, TWIST2, TWSG1, TXNDC12, UBE2L3, UCHL1, UCN3, UNC5C, UNC5D, UPB1, UQCR10, UQCR11, UQCRHL, USH1C, USP44, USP6NL, UST, UTS2B, UXS1, VAMP2, VAPB, VAV3, VDAC2, VEZF1, VGLL4, VIL1, VIM, VIPR1, VIPR2, VIT, VLDLR, VMA21, VNN2, VOPP1, VSTM2A, VTN, WASF3, WASHC2C, WDR1, WDR17, WDR35, WDR44, WDR45B, WEE1, WIF1, WIPI1, WLS, WNT2B, WNT5A, WNT5B, WNT9A, WSB1, WSCD1, WWOX, WWP1, XDH, XIRP1, XK, YAP1, YBX3, YME1L1, YWHAG, YWHAQ, YWHAZ, ZBTB1, ZBTB32, ZC3H15, ZCCHC24, ZEB1, ZEB2, ZFHX4, ZFYVE9, ZHX2, ZMYND11, ZNF365, ZNF385D, ZNF503, ZNF521, ZNF608, ZNF706, ZNRF2, ZYX
Column: 41598_2025_95721_MOESM2_ESM.xlsx-Suppl_Table_13-Unnamed_7

Paper: PMC11965369 (part 2 of 3)
